Source: Rummagene, which extracts columns of genes from supplementary tables. Genes are given as human symbols even where the study used another organism, and not in the table's order.

Genes (82): ABCA8, ADAM32, AGFG2, ARAP3, ARL14EPL, ASPM, CACNA1I, CAPN15, CDK13, CDV3, CFL2, CHL1, CHST3, CLASP2, CLMN, CLVS1, CNTN2, COPS2, CP, CUBN, CYFIP1, DENND3, DNAH6, EIF4G1, ENPP6, EPB42, ESR1, FAAH, FANCD2, FES, FIMP1, FLNB, GABRB2, GXYLT2, HECW1, HMCN1, IGFLR1, IGSF3, IL17RD, ITGA7, KDM6B, KIF18A, KLC4, LOXHD1, MAK, MAVS, MGAM, MYH11, MYOM3, NALCN, NRG1, NUMA1, OR10G9, PABPN1, PDHA2, PHF3, PIP, PKHD1, PTPN14, RAD50, RPE65, RYBP, SDK1, SEPTIN10, SLC15A5, SLC4A10, SLC6A5, SPARC, SPHK1, STK38, TCF20, TCTN3, TIPE3, TMEM169, TNIK, TTC6, UBA6, WNT5A, XPO5, ZC3H11D, ZNF460, ZNF628
Column: mmc2.xlsx-Sheet1-Unnamed_5
Caption: hematological neoplasms (Ju et al., 2017), excluding selective clonal outgrowth of cells in culture (**Table S3**)  Table S3. Non-synonymous Base Substitutions in Sequenced HSPCs, Related to Figure 2HSPC clone, clone identifier (see Table S1), Chromosome of the variant, Position on the chromosome, Reference allele and mutated alternative allele, Mutation type of the variant, Gene in which variant is located, Amino acid change, allelic fraction of the variant

Paper: PMC6289083
